Source: Rummagene, which extracts columns of genes from supplementary tables. Genes are given as human symbols even where the study used another organism, and not in the table's order.

Genes (5): BCL2 GAPDH IL6 IL6R STAT3
Column: srep18587.nxml--Primers
Caption: primer sequences for rat IL-6, IL-6R, STAT3, Bax, Bcl-2 and GAPDH are provided in **Table 1**  Primers used for real-time PCR of target genesIL-6IL-6RSTAT3BaxBcl-2GAPDH

Paper: PMC4725911
